Paper: PMC7957062
Gene lists read by software from the paper's tables and supplementary files (Rummagene). Names were converted to human gene symbols, whatever the organism studied; row order is not kept.

Column: fimmu-12-633654.nxml--Unnamed_0
Caption: and TaqMan Fast Advanced Master Mix (Thermo Scientific). The TaqMan assays are shown in **Table 1**  Primers used for Taqman RT PCR assaysSMARCA4MMP9SNAI1CDH2CDH1VIMPPIA
Genes (7): CDH1, CDH2, MMP9, PPIA, SMARCA4, SNAI1, VIM
